Paper: PMC10025496
Gene lists read by software from the paper's tables and supplementary files (Rummagene). Names were converted to human gene symbols, whatever the organism studied; row order is not kept.

Column: Table_1.xlsx-Sheet1-Copper_metabolism-related_genes
Caption: Copper metabolism-related genes ( **Supplementary Table 1**)  133 genes related to copper metabolism downloaded from MsigDB  Click here for additional data file
Genes (128): S100A12, DBH, GPC1, FKBP4, ATP7B, STEAP2, DAXX, FOXO1, ALB, S100A13, LOX, AOC3, HEPHL1, ADAM9, GSK3B, XAF1, ATP13A2, ATP6AP1, STEAP3, ADAM17, HSF1, COX11, SOD3, CCS, MT4, AP1B1, CCND1, MT1M, TMPRSS6, CASP3, PRND, ATP6V0A2, S100A5, LACC1, AQP1, LOXL3, ARF1, RNF7, XIAP, CP, COX19, AANAT, CUTA, MT-CO2, COX17, MAP1LC3A, ADNP, HEPH, TYR, MT1F, OR5AR1, AFG2A, ABCB6, FOXO3, SNCG, SNCA, JUN, MOXD1, CYP1A1, F5, SLC11A2, ATP5F1D, PIK3CA, MT1A, DCT, TFRC, PAM, SP1, SCO2, NFE2L2, AQP2, PTEN, MT1G, MAPT, CCDC22, SNCB, APOA4, SOD1, TP53, CDK1, LCAT, AOC1, APC, ATP7A, PRNP, HAMP, ADAM10, SORD, MTF2, COMMD1, CUTC, IL1A, PARK7, STEAP4, MDM2, COG2, MT1X, MT2A, AP1S1, MTF1, AOC2, STEAP1, F8, SCO1, COA6, ANKRD9, MMGT1, BECN1, MT1H, MT1E, P2RX4, SLC31A1, ANG, ACR, LOXL2, LOXL1, SUMF1, LOXL4, APP, MT3, MT1HL1, MT-CO1, AKT1, BACE1, SLC31A2, SNAI3, MT1B, ATOX1
